Gene lists read by software from the paper's tables and supplementary files (Rummagene). Names were converted to human gene symbols, whatever the organism studied; row order is not kept.

Genes (54): CLDND2 SLC25A16 ENTPD4 CTNNBIP1 TMC5 FOXRED2 CFAP300 UBA2 GRPR GKAP1 SLC35E2B GXYLT2 GPR160 UQCRQ DUS4L SMG5 TOPORS ERI2 COL7A1 MSMB DTX2 HIGD1A ERV3-1 STYXL1 TBCEL ADGRL1 VAMP8 NGRN NUPR2 MPC2 HSPE1 SFT2D2 FARSB CHCHD2 UAP1 NSUN4 RAB3B ARL4A MED8 MRPS31 IGSF5 TACSTD2 EMC3 ECD AZGP1 TMED3 POLA2 HACL1 AIG1 SDHAF2 ZW10 ZNF343 SNUPN SLC45A3
Column: ADVS-11-2408426-s003.xlsx-features_of_all_58_chimeras-GeneName1; ADVS-11-2408426-s003.xlsx-features_of_all_58_chimeras-EnsemblGene1

Genes (55): LOXL2 CCP110 FAAH TECTA NRDC MTHFD1L NCOA4 CDC42EP2 CLSTN1 MOB4 MINAR1 PSPH TMPRSS5 TBX19 COLQ BCAP29 KIF27 ADCY10 CDK11A SNRPB PTPN9 TMEM120A PPP4R2 UPK3B DNA2 TRIM61 PHKG1 SAXO4 PERP SUZ12 DCUN1D3 MAGEB17 LEAP2 YAP1 OMA1 RIGI RPL19 UCN2 DDR2 PAQR6 P4HA1 ELK4 CCDC13 TXN2 VAMP5 CIDEC KMT5A PARL ZNF506 GJC3 ELOVL1 WTIP SUGT1 ETFB PCP4
Column: ADVS-11-2408426-s003.xlsx-features_of_all_58_chimeras-GeneName2; ADVS-11-2408426-s003.xlsx-features_of_all_58_chimeras-EnsemblGene2

Paper: PMC11672250
